Source: Rummagene, which extracts columns of genes from supplementary tables. Genes are given as human symbols even where the study used another organism, and not in the table's order.

Genes (126): ZFR, PAK2, NUP98, IFI16, DPYSL3, CHD4, TKT, SF3B1, RBM22, SAFB, GPALPP1, SNRPN, IK, SAFB2, SNRNP200, RBM14, GPATCH4, CCT8, NUCLEOLIN, SCAF11, DDX3Y, BUD13, SLU7, GTF2F2, SON, DBNL, RBM33, RTF1, MKI67, DHX8, RPRD2, DBP, NCOR2, IGBP1, ALYREF, RBM26, XAB2, DDX46, GTF2I, CHERP, SUB1, GSPT1, SRSF3, RBM25, NAT10, UBR4, HNRNPL, RBM10, NUDT21, THRAP3, HNRNPA1, ABRAXAS2, HNRNPK, STIM1, SRFBP1, U2SURP, CPSF7, SARNP, HNRNPM, ZC3H11A, CTTN, ZCCHC8, SNW1, DIDO1, ZC3H14, CAD, MIF, YAP1, PPP1R2, KHDRBS1, TACC2, EPS15, KIF5B, HELLS, ADAR, PRPF19, NSRP1, FUBP1, RSRC2, WDR33, SEPTIN11, SLAIN2, CDC73, ATAD3A, PRPF3, PRPF40A, SF1, SART1, SRRM2, RBM12, AKAP8, THOC2, FLII, MFAP1, YTHDF2, ZNF281, ACIN1, POLDIP3, PPFIA1, NKRF, SBNO1, NPM1, ELOA, CPSF1, EIF4B, SUGP2, PRPF8, ZNF638, C11orf58, NELFE, AHNAK, MAP1B, FIP1L1, TAF7, CLP1, PUF60, PGD, GTF2F1, GPATCH1, RBM27, DDX42, SYMPK, SF3B2, KNOP1, PRPF4, STRAP
Column: NIHMS1806830-supplement-2.xlsx-Wt-Unnamed_3
Caption: et al., 2013; Kim et al., 2013; Si et al., 2008; Vermaetal., 2013 (Figure2C; **Table S1**)

Genes (299): SRFBP1, PUF60, PES1, DDX50, ZC3H11A, RCC1, PRKDC, PRPF3, FUS, SERPINH1, RAD50, SAFB, ITCH, RNPS1, PRPF40A, MMP14, TFG, DDX5, SAFB2, XRN2, MAP4, SEC24C, HELLS, IFI16, RPL18A, PRPF8, KPNA4, RPL7A, NCEH1, CSNK2A3, RPL26, RPS4X, MRPL15, BUD13, POLDIP3, NCKAP1, AHNAK, PARP12, FN1, ALYREF, TPR, EIF4G2, LDHA, NOL6, SHC1, CARM1, KHSRP, RBM26, DYNC1H1, NOP56, EPRS1, UPF1, RBBP6, SBNO1, RPL18, RRBP1, NUP93, EIF4G1, CMPK1, SRSF1, SMCHD1, THOC2, TECR, TSLIG3A, SART3, RPS26, TUBB, ESYT2, TCP1, ZNF281, USP7, RPRD2, SF3B1, SFPQ, AP2M1, EEF1A1, FAM50A, CPSF7, RBM27, RAE1, SART1, HNRNPD, CLIC1, PRRC2C, GFPT1, SRRM2, MAP1B, PDIA3, RAB34, DDX21, HSPA1B, NUP98, SMARCA5, GCN1, CLIC4, SLC25A13, PRP4K, POP1, IPO9, AP3S1, CCT4, MRE11, NSUN2, COPA, CHTOP, HNRNPC, LBR, RPL15, PCF11, DDX42, NUDT21, SNRPA, CCT7, RPL32, RTF1, HSPH1, DCAF13, SLTM, HNRNPF, DHX15, BCLAF1, RALY, KHDRBS1, AP3D1, PGAM5, PRMT1, CCAR2, CAVIN1, FIP1L1, DDX18, MYO6, RPL7, PSMD6, LYAR, OTUB1, GSPT1, HK1, PABPC1, HNRNPA3, DDX27, TOR1AIP1, SNW1, NUDC, MTREX, GPATCH4, ACIN1, SNRPB, MKI67, SRP72, CLTC, CDC73, ZNF638, TCERG1, RECQL, VDAC3, PRDX6, GNA13, RBM17, NPM1, DDX3Y, POTEJ, ATP2A2, RPL17-C18orf32, DDX17, NACA, IARS1, EHD1, LARP4, RNF213, CAPG, HSPA5, MSH6, RBM12B, ARF5, THRAP3, RBMX, RBM14, ATXN2L, RUVBL1, HNRNPM, TJP1, TPX2, LUZP1, RPL4, PCBP1, STAU1, PARP1, RPL6, IMMT, RPL13, GTF2F2, RBM10, RRP12, STIM1, FASN, EZR, TBCD, FARSA, PAICS, CTTN, SUPT5H, BRIX1, GTF2I, LONP1, SNRNP70, DHX38, HNRNPK, ADAR, TXN, SUGP2, PAK2, S100A10, DDX23, HNRNPR, HNRNPUL1, MYO1C, KPNA6, NAP1L1, ZC3HAV1, EEF1D, SNRNP200, ILF3, HNRNPA1, CDK1, PAPSS2, PTPN14, MYBBP1A, SND1, RBM25, MGST1, NIBAN1, MRPL4, RSL1D1, SLC16A3, PUM1, CLINT1, PYCR3, RPL3, DDX46, HSP90AB1, NONO, CHD3, SON, NUP153, SYNCRIP, UBA2, RPL23A, EIF4A3, CCT8, EIF3E, FXR2, MYOF, TKT, FERMT1, TPM3, STAT1, ALG5, U2SURP, XAB2, HSPA9, CCNT1, SRPK1, ZC3H14, TUFM, RRP1B, ILF2, IK, CHERP, TGM2, EXOSC10, SRPRB, RTCB, MAST4, HNRNPA2B1, RRAD, SGPL1, EIF2AK2, EFTUD2, RPL13A, MCU, GNL2, DBP, TLN1, PRPF19, UBR4, SYMPK, CDK11B, TMPO, IQGAP1, JUNB, SF3B2, HDLBP, RBM12, RHOG, ACSL4, RPL35, HNRNPU, PSMD2, RBM33
Column: NIHMS1806830-supplement-2.xlsx-Mt-Unnamed_3
Caption: et al., 2013; Kim et al., 2013; Si et al., 2008; Vermaetal., 2013 (Figure2C; **Table S1**)

Paper: PMC9153692
